Paper: PMC12594568
Gene lists read by software from the paper's tables and supplementary files (Rummagene). Names were converted to human gene symbols, whatever the organism studied; row order is not kept.

Column: ijbsv21p6215.nxml-Table_1-Gene_Symbol
Genes (10): DNAJC1, DNAJC5G, EIF2AK2, EIF3A, GSK3B, HINFP, HSPB8, PDPK1, PTEN, PTPN13

Column: ijbsv21p6215.nxml-Table_1-Gene_Symbol_1
Genes (10): AKT1, AXIN1, CDK2, EGF, HSF1, HSP90AA1, HSPB1, MMP11, MTOR, STK32C
